Paper: PMC13713009
Gene lists read by software from the paper's tables and supplementary files (Rummagene). Names were converted to human gene symbols, whatever the organism studied; row order is not kept.

Column: mbio.00663-26-s0001.pdf-3-Antigen
Genes (17): CCR2, CCR5, CD14, CD38, CD4, CD69, CD8A, CXCR1, CXCR2, IL10, IL17A, IL22, KLRB1, LAMP1, NCAM1, PTPRC, TNF
